Source: Rummagene, which extracts columns of genes from supplementary tables. Genes are given as human symbols even where the study used another organism, and not in the table's order.

Genes (8): BRD1, BTN2A1, CASP2, FOXJ3, GCC1, HNRNPF, MSL2, NCOA6
Column: jir-18-11155.nxml-Table_1-Gene; jir-18-11155.nxml-Table_2-Gene; jir-18-11155.nxml-Table_3-Gene

Genes (6): BRD1, BTN2A1, FOXJ3, GCC1, MSL2, NCOA6
Column: jir-18-11155.nxml-Table_4-Gene

Genes (6): CD27, CD8A, CPVL, HBA1, PGS1, PTCRA
Column: jir-18-11155.nxml-Table_5-Marker_Gene

Paper: PMC12363545
